Paper: PMC11865760
Source: Rummagene, which extracts columns of genes from supplementary tables. Genes are given as human symbols even where the study used another organism, and not in the table's order.

Column: jitc-13-2-s003.docx-0-Gene
Genes (29): GZMA, ZBP1, APIP, GSDME, HMGB1, CASP1, CARD8, IL1B, GSDMD, IL18, DPP9, CASP3, NLRP3, GZMB, STAT3, CASP4, CASP8, PYCARD, NLRC4, AIM2, CASP6, TRIM21, NLRP1, CASP5, IFI27, GSDMB, GSDMC, GSDMA, DPP8

Column: jitc-13-2-s003.docx-0-Gene_1
Genes (31): GBP1, ELANE, DDX3X, H2AC20, H2AX, NAIP, TREM2, AGER, TXNIP, TRIM24, NLRP9, NFKB1, MAP3K20, CTSG, MAPK11, ELAVL1, TNF, NFE2L2, NLRP6, MEFV, SIRT1, CD274, DHX9, VEGFA, NEK7, CASP7, FOXO3, TP53, TP63, MAPK14, TUG1
